Source: Rummagene, which extracts columns of genes from supplementary tables. Genes are given as human symbols even where the study used another organism, and not in the table's order.

Genes (210): ABCB1, ACTA2, ADARB1, ADGRB1, AFP, AIFM2, ANLN, APAF1, APC, APP, ARHGEF7, ARID3A, ATF3, BAD, BAK1, BAX, BBC3, BCL2, BCL2A1, BCL2L14, BCL2L2, BCL6, BDKRB2, BID, BIRC5, BNIP3L, BTG2, CARM1, CASP1, CASP10, CASP6, CAV1, CCNB1, CCNG1, CCNK, CD44, CD82, CDC20, CDC25C, CDKN1A, CDKN2B, CEBPZ, CHEK1, CHMP4C, CKM, COL18A1, COP1, CREBBP, CRYZ, CSE1L, CTSD, CX3CL1, DDB2, DDIT4, DDR1, DDX5, DGCR8, DKK1, DNMT1, DROSHA, DSC3, DSCC1, DUSP1, DUSP4, DUSP5, E2F1, E2F2, E2F3, EDN2, EEF1A1, EGFR, EOMES, EP300, EPHA2, FANCC, FAS, FDXR, FLT1, FOS, FOXA1, GADD45A, GDF15, GML, GPX1, GSTP1, HDAC2, HGF, HIC1, HRAS, HSP90AB1, HSPA8, HTT, IER3, IFI16, IGFBP3, IRF5, JMY, JUN, KRT8, LGALS3, LIF, MAD1L1, MAP4K4, MCL1, MDM2, MET, MFN2, MLH1, MMP2, MSH2, MUC2, NDRG1, NFYA, NFYB, NFYC, NLRC4, NOS3, ODC1, P2RX6, PCBP4, PCNA, PDGFC, PERP, PHLDA3, PIDD1, PLAGL1, PLK2, PLK3, PMAIP1, PML, PMS2, POLD1, POMC, POU4F1, POU4F2, PPM1J, PPP1R13B, PRDM1, PRKAB1, PRMT1, PRODH, PSRC1, PTEN, PTK2, PTTG1, PYCARD, RABGGTA, RB1, RCHY1, RGCC, RNF144B, RPS27L, RRM2B, S100A2, SCARA3, SCD, SCGB1D2, SCN3B, SEMA3B, SERPINB5, SERPINE1, SERTAD1, SESN1, SFN, SH2D1A, SIVA1, SLC2A4, SLC38A2, SMARCA4, SNAI2, SOD2, SP1, SPP1, STEAP3, SUB1, TADA2B, TAF9, TAP1, TERT, TFDP1, TGFA, THBS2, TIGAR, TNFRSF10A, TNFRSF10B, TNFRSF10C, TNFRSF10D, TP53, TP53AIP1, TP53BP2, TP53I3, TP53INP1, TP63, TP73, TRAF4, TRIAP1, TRIM22, TRPM2, TRRAP, TSC2, TYRP1, UBD, UBTD1, UPP1, VCAN, VDR, XRCC5, YWHAQ, ZMAT3, ZNF385A
Column: pcbi.1003731.s013.xlsx-known_p53_targets-Unnamed_0
Caption: top, we curated 223 bona fide p53 targets from the literature and public databases (**Table S5**)  Curated p53 targets. (XLSX)  Click here for additional data file

Genes (738): A4GALT, ABAT, ABCA1, ABCA12, ABCC2, ABCC3, ABCC6, ABTB3, ACBD4, ACCS, ACER2, ACHE, ACP6, ACTA2, ADA2, ADAMTS13, ADAMTS7, ADAMTS9, ADGRF4, ADIRF, AEN, AFAP1L2, AFF3, AGO4, AGR2, AGR3, AHNAK2, ALDH3A1, ALDH4A1, ALOX5, ALOXE3, ALPK3, ALS2CL, AMT, AMTN, ANK1, ANK3, ANKRA2, ANKRD22, ANTXR1, ANXA3, ANXA4, APOA1, APOBEC3H, APOD, APOE, AQP3, ARHGAP18, ARHGAP30, ARHGAP42, ARHGDIB, ARHGEF37, ARID4A, ARL15, ARRDC4, ARSA, ASB9, ATOSA, ATOSB, ATP10D, ATP7A, ATP8A2, ATP8B2, B3GALT5, B4GALT1, BAX, BBC3, BBS1, BBS12, BBS9, BCAS1, BCL10, BCL2L1, BCL6, BCO1, BEX4, BIK, BLNK, BLOC1S2, BMAL1, BMERB1, BMP1, BNIPL, BRWD3, BTG1, BTG2, BTN2A2, C11orf52, C12orf76, C14orf132, C1QTNF6, C1orf226, C22orf23, C3orf52, CA5B, CABYR, CALCOCO1, CALD1, CALML5, CAMK1D, CAMK2B, CAPG, CAPN1, CAPN13, CAPN2, CAPN8, CAPN9, CAPS, CARD6, CAT, CATSPERG, CBLN3, CCDC159, CCDC32, CCDC90B, CCN5, CCND1, CCNG1, CCNG2, CCNP, CCR7, CD22, CDIP1, CDKL5, CDKN1A, CDSN, CEACAM19, CEL, CELSR2, CFAP184, CFAP92, CIMAP3, CITED2, CLCA2, CLDN1, CLEC3A, CLIP4, CLSTN3, CLU, CMBL, CNFN, CNGB3, COL11A2, COL16A1, COL17A1, COL4A5, COL7A1, COQ8A, CPE, CPEB4, CREBRF, CROT, CSNK1G1, CSTA, CUEDC1, CYFIP2, CYGB, CYP24A1, CYP4B1, CYP4F8, CYP4V2, CYRIA, CYSRT1, DAPK1, DCP1B, DDB2, DDIT4, DDO, DEPTOR, DGKA, DGLUCY, DHRS12, DISP2, DIXDC1, DKK1, DNAAF4, DNAAF9, DNAH1, DNAH3, DNAI3, DOCK1, DOCK3, DPYSL4, DQX1, DRAM1, DTX1, DUSP10, DUSP4, DUSP6, DYRK1B, EDA2R, EDN1, EDN2, EFCAB10, ELF3, EML2, ENTREP1, EOMES, EPAS1, EPS8L1, EPS8L2, ERRFI1, ERV3-1, EVA1C, EXD3, F2R, F8, FAM161B, FAM174B, FAM25A, FANK1, FAS, FAXDC2, FBLIM1, FBXO44, FDXR, FEZ1, FGD3, FGF13, FGF18, FGGY, FHL2, FIBCD1, FILIP1L, FMN1, FMO4, FOS, FOSL1, FOXI1, FRK, FRMPD2, FSTL4, FXYD3, GABARAPL1, GAD1, GADD45A, GADD45G, GALC, GAMT, GASK1B, GBE1, GBP2, GBP3, GCNT2, GCNT4, GDF15, GGACT, GGT6, GHR, GLDN, GLMP, GLRX, GLS2, GLUL, GM2A, GNA14, GNG3, GOLGA7B, GPR173, GPR87, GPRC5A, GPT, GRHL3, GRIK5, GRIN2C, GRN, GSN, GSTT1, H2AC13, H2BC18, H2BC21, H3C1, H3C10, H3C6, H4C8, HES1, HES2, HHAT, HLA-DMA, HLA-DQB1, HLA-DRB1, HLA-DRB5, HLA-F, HMGCL, HPX, HSD17B14, HSH2D, HSPA4L, HSPB8, HTR2C, ID3, IDUA, IGFBP5, IGSF5, IKBIP, IL1RN, IL4R, INKA2, INPP1, INPP5D, INSYN2A, INTU, IQCN, IQSEC2, ITGA3, ITGB6, IVD, KANK3, KCNF1, KCNK15, KCNK3, KDM4A, KDM4B, KDM6B, KHNYN, KIAA0513, KIAA1210, KIAA1217, KIFAP3, KLF4, KLF9, KLHDC7A, KLHL24, KLK6, KLK8, KLLN, KRT15, KRT16, KRT19, KRT20, KRT3, KRT4, KRT80, KRT83, KRT86, KSR1, L3MBTL1, LACC1, LAMB3, LAMC2, LCAT, LDB3, LDHD, LDLRAD4, LHFPL2, LHFPL6, LIF, LIMK2, LIPH, LMBR1L, LMCD1, LMO7, LOXL4, LPXN, LRP1, LRP10, LRRC15, LRRC37A3, LTBP2, LXN, LYNX1, LYRM9, MACC1, MAF, MAG, MAGED2, MAOA, MAP10, MAP2, MAP3K1, MAP3K12, MAP6, MAPK15, MAPRE3, MAST4, MBNL2, MCC, MDM2, MED23, METTL27, MFGE8, MICAL1, MICB, MIMS2, MKNK2, MORN2, MR1, MSX2, MUC2, MUC5B, MVP, MXD1, MXD4, MXRA8, MYEOV, MYL5, MYO15B, MYO16, MYO1B, MYO1E, MYOF, MYPN, NADSYN1, NALF1, NATD1, NAV2, NCKAP5L, NDRG4, NECAB2, NECTIN4, NEDD9, NFATC2, NFATC4, NHLH2, NICN1, NLRX1, NMNAT2, NR2E3, NT5E, NTN4, NTPCR, NTSR1, NUAK1, NXNL2, NYNRIN, OCIAD2, ODF2L, OLFM2, OLFML3, OPHN1, ORAI3, OSCP1, OXTR, P2RX2, PADI3, PAPSS2, PAQR6, PAQR7, PARM1, PBLD, PBXIP1, PCDHA10, PCDHAC1, PCDHGA6, PCLO, PCNX2, PDCD4, PDE4C, PDK4, PEX11G, PGLYRP2, PGM2L1, PGPEP1, PHLDA1, PHLDA3, PHYKPL, PI4K2A, PIK3IP1, PIK3R2, PIK3R3, PKD1L2, PLA2G10, PLA2G3, PLAU, PLCL2, PLD1, PLEKHB1, PLEKHG1, PLK3, PLXNB3, PMEL, PMEPA1, PMP22, PNPLA7, PNRC1, POLD4, POLH, POU2F3, PPM1D, PPP1R3B, PPP1R3C, PPP2R5B, PRAG1, PREX1, PRICKLE2, PRICKLE4, PRKX, PROCR, PRODH, PROM2, PRRG1, PRSS22, PSCA, PSD4, PSG9, PSTPIP2, PTAFR, PTGER3, PTGES, PTK7, PTPRE, PTPRH, PVALB, PYROXD2, RAB19, RAB26, RAB37, RAB40B, RAB4B, RAB5B, RAP2B, RASAL1, RASGRP1, RASSF2, RBL2, RBM20, REEP2, RETSAT, RFX5, RGL3, RGS20, RGS22, RGS6, RHCG, RHOC, RHOQ, RIBC1, RIN2, RINL, RIPOR3, RIT1, RLN2, RNASEL, RND3, RNF144B, RNF170, RNF19A, RNF207, RNF39, RPS27L, RPS6KA2, RPS6KL1, RRM2B, RSPH1, RSPH3, RTL5, RUBCNL, RWDD2A, S100A11, S100A6, SACK1A, SAMD12, SAMTOR, SARDH, SASH1, SCD5, SCUBE2, SEC31B, SEPTIN9, SERPINA1, SERPINB5, SERPINB8, SERPINF1, SERTAD1, SESN1, SESN2, SESN3, SH3BGR, SH3BP5, SH3TC2, SHC4, SHISA4, SLC12A4, SLC12A6, SLC16A4, SLC16A8, SLC17A5, SLC25A42, SLC25A45, SLC26A2, SLC31A2, SLC35F6, SLC38A7, SLC43A2, SLC52A1, SLC60A1, SLC6A14, SLC7A8, SMAD3, SMOX, SNAI2, SNCAIP, SNX29, SOD3, SOWAHB, SOX9, SPACA9, SPATA18, SPATA7, SPINK4, SPNS2, SPOCK2, SPRY1, SPTBN5, SPTSSB, SRGAP3, SRMS, SRPK3, SRPX, SSTR5, ST3GAL5, ST6GALNAC2, STAT6, STEAP3, STOM, STX1B, SUGCT, SULF2, SULT1A1, SUOX, SUSD6, SYBU, SYNPO, SYT15, SYT8, SYTL1, SYTL2, SYTL5, TAGLN, TAP1, TBC1D8B, TCP11L2, TENM4, TEP1, TEX9, TGFB2, TGFBI, THBS3, THNSL2, THRSP, THSD4, TIGAR, TIMP3, TLE6, TM7SF2, TMBIM1, TMC4, TMC7, TMEM117, TMEM125, TMEM144, TMEM150A, TMEM229B, TMEM253, TMEM40, TMEM45B, TMEM53, TMEM86A, TMEM88, TNFRSF10B, TNFRSF10C, TNFRSF14, TNFSF15, TNS4, TOM1L2, TP53I3, TP53INP1, TP53INP2, TPK1, TPP1, TRAK1, TRANK1, TRIAP1, TRIM21, TRIM22, TRIM29, TRIM38, TRIM5, TSC22D3, TSPAN1, TSPAN31, TSPYL2, TTLL3, TUBA1A, TXLNB, TXNIP, UBASH3B, UBE2H, UBTD1, UCP2, UGT1A6, UNC5B, USP2, VAMP5, VIPR1, VPS13C, VWCE, VXN, WAS, WBP1, WDR81, WIPI1, XG, XPC, YBEY, YPEL2, YPEL3, YPEL5, ZBED8L, ZFHX2, ZFYVE1, ZMAT3, ZNF155, ZNF20, ZNF219, ZNF225, ZNF226, ZNF234, ZNF277, ZNF333, ZNF337, ZNF423, ZNF433, ZNF469, ZNF488, ZNF490, ZNF528, ZNF552, ZNF561, ZNF563, ZNF585A, ZNF596, ZNF610, ZNF750, ZNF79, ZNF862, ZNF880, ZSCAN31
Column: pcbi.1003731.s010.xlsx-Nutlin_vs_Ctrl-upregulated; pcbi.1003731.s012.xlsx-pred_p53_targets-Unnamed_0
Caption: the p53 regulon, with 307 genes predicted to be direct targets (Fig. 3A and **Table S2**)  Up- and down-regulated genes between Nutlin stimulated (S) vs non stimulated (NS) in MCF-7, with log fold changes and adjusted p-values. (XLSX)  Click here for additional data file

Genes (753): AADAT, AARD, ABCC4, ACD, ACSL4, ACTL8, ACYP1, ADAM11, ADAMTSL3, ADCY3, ADD3, ADISSP, AKAP7, ALG10, ALYREF, AMIGO2, ANLN, ANOS1, ANP32E, ARHGAP11A, ARHGAP11B, ARHGAP19, ARHGAP33, ARHGEF39, ARID5A, ARL13B, ARL6IP1, ARL6IP6, ASF1B, ASPM, ASRGL1, ATAD2, ATAD3A, ATAD5, ATP1A3, AUNIP, AURKA, AURKB, B4GALNT1, BARD1, BCL2L12, BEND3, BIRC5, BLM, BOP1, BORA, BRCA1, BRCA2, BRI3BP, BRIP1, BUB1, BUB1B, C18orf54, C21orf58, C2CD4C, C4orf46, C5orf34, C9orf40, CACHD1, CACNB1, CACYBP, CALML4, CARD10, CARMIL2, CASP8AP2, CBX2, CBX5, CCDC138, CCDC15, CCDC150, CCDC163, CCDC18, CCDC77, CCDC88A, CCHCR1, CCM2L, CCNA2, CCNB1, CCNB2, CCNE2, CCNF, CCP110, CCSAP, CD320, CDC20, CDC25A, CDC25B, CDC25C, CDC42EP2, CDC45, CDC6, CDC7, CDCA2, CDCA3, CDCA4, CDCA5, CDCA7, CDCA7L, CDCA8, CDK1, CDK2, CDK5RAP2, CDKL1, CDKN2C, CDKN2D, CDKN3, CDT1, CENPA, CENPE, CENPF, CENPH, CENPI, CENPK, CENPL, CENPM, CENPN, CENPO, CENPP, CENPQ, CENPU, CENPV, CENPW, CEP128, CEP152, CEP44, CEP55, CEP57L1, CEP72, CEP78, CEP85, CFAP119, CGAS, CHAC2, CHAF1A, CHAF1B, CHEK1, CHPT1, CHRNA5, CHTF18, CIP2A, CIT, CKAP2L, CKLF, CKS1B, CKS2, CLSPN, CMSS1, CNIH2, CNTNAP2, CNTRL, COCH, COLGALT1, CPAP, CSPG5, CSRP2, CTDSPL, CTNNAL1, CTSV, CTU2, DBF4, DBF4B, DCAF15, DCK, DCLRE1A, DCLRE1B, DDIAS, DDX11, DDX39A, DEK, DENND2B, DEPDC1, DEPDC1B, DHFR, DHRS13, DHTKD1, DIAPH3, DIRAS1, DLGAP5, DLL1, DMBX1, DMC1, DNA2, DNAJC9, DNMT1, DNMT3B, DOK1, DONSON, DPF1, DPP4, DPYSL2, DPYSL5, DRD1, DSCC1, DSN1, DTL, DTYMK, DUSP7, DUSP9, DUT, E2F1, E2F2, E2F8, ECT2, EEPD1, EME1, EPB41L2, ERCC6L, ERG, ERLIN1, ESCO2, ESPL1, EXO1, EXOSC2, EXOSC8, EXOSC9, EXPH5, EZH2, FAAP24, FAM111B, FAM161A, FAM222A, FAM81A, FANCA, FANCB, FANCC, FANCD2, FANCE, FANCG, FANCI, FANCM, FBXO27, FBXO5, FEN1, FGFR3, FGFRL1, FIGNL1, FIRRM, FJX1, FKBP5, FLT3, FLT4, FMNL3, FN3KRP, FOXD2, FOXM1, FOXRED2, FPGS, FSCN1, FSD1, FZD8, G2E3, GABRA1, GABRB2, GAL, GAS2L1, GAS2L3, GEMIN4, GEN1, GGH, GINS1, GINS2, GINS3, GINS4, GJB2, GK, GLB1L2, GMNN, GNAZ, GNB3, GNB4, GNG13, GPATCH11, GPN3, GPR19, GPRC5B, GPRIN1, GPSM2, GRIK3, GRK6, GSTCD, GTSE1, H1-0, H1-10, H2AC20, H2AX, H2AZ1, H2BC11, H3C8, HASPIN, HAUS1, HAUS3, HAUS5, HAUS6, HAUS7, HAUS8, HELLS, HEY2, HIRIP3, HJURP, HMGB1, HMGB2, HMGN2, HMMR, HNRNPAB, HNRNPD, HPRT1, HROB, HSD11B2, HSD17B6, HSPA12A, HSPA2, HUNK, HYLS1, IFT25, IGFLR1, IL17RB, IMPA2, INCENP, IQCC, IQGAP3, IRX4, ITGA2B, ITGB3BP, ITPKA, JADE1, JAG2, JPH1, KCNC4, KCNH2, KCNIP3, KCNK5, KCNS3, KCTD12, KHDRBS3, KHK, KIF11, KIF14, KIF15, KIF18A, KIF18B, KIF1A, KIF20A, KIF20B, KIF22, KIF23, KIF24, KIF26A, KIF2C, KIF4A, KIF4B, KIFC1, KLF11, KLHL13, KLHL23, KNL1, KNSTRN, KNTC1, KPNA2, LBR, LGI2, LHX2, LHX4, LIN52, LIN54, LIN9, LINGO1, LMF2, LMNB1, LMNB2, LOXL3, LRR1, LRRC3, LRRCC1, LSM6, LYAR, LYN, MAD2L1, MAD2L2, MAGOHB, MAPK8IP2, MAST1, MAST2, MASTL, MATK, MCM10, MCM2, MCM3, MCM4, MCM5, MCM6, MCM7, MCM8, MCMBP, MCUB, MDC1, MED30, MELK, MELTF, METTL4, MINDY4, MIS18A, MIS18BP1, MKI67, MMD, MMP16, MMS22L, MND1, MNS1, MNX1, MRE11, MSH2, MSH5, MSH6, MT1X, MT2A, MTBP, MTFP1, MTFR2, MTHFD1, MXD3, MYBL1, MYBL2, MYO19, MZT1, NASP, NAV1, NBL1, NCAPD2, NCAPD3, NCAPG, NCAPG2, NCAPH, NCAPH2, NDC1, NDC80, NEIL3, NEK2, NEMP1, NEMP2, NES, NFIX, NFKBID, NKD2, NMU, NOLC1, NOP56, NOXO1, NPR3, NPTX1, NR2C2AP, NR2F1, NRARP, NRGN, NRM, NSD2, NT5M, NUDT1, NUF2, NUP107, NUP155, NUP160, NUP188, NUP205, NUP35, NUP62CL, NUP85, NUP93, NUSAP1, NXPH4, NXT1, OAS3, OBI1, ODC1, ODF2, OIP5, OLFM1, ONECUT1, ORC1, ORC3, ORC6, OSBPL6, PALD1, PAQR4, PARP2, PARPBP, PASK, PBK, PBX3, PCLAF, PDSS1, PFAS, PHF19, PHTF2, PIF1, PIGK, PIGW, PIM1, PIMREG, PITX1, PKMYT1, PKN3, PLCH1, PLEKHO1, PLIN2, PLK1, PLK4, PLP2, PMM1, POC1A, POGLUT3, POLA1, POLA2, POLD1, POLD3, POLE, POLE2, POLE3, POLQ, POLR1G, POLR3G, PPARA, PPIH, PRADC1, PRC1, PRELID3A, PRIM1, PRIM2, PRIMA1, PRIMPOL, PRKDC, PRPF4, PRPH, PRPS2, PRR11, PRRT4, PRSS53, PRTFDC1, PSIP1, PSMC3IP, PSRC1, PTGER2, PTTG1, PTTG2, RAB3IL1, RACGAP1, RAD1, RAD18, RAD21, RAD51, RAD51AP1, RAD54B, RAD54L, RADIL, RAI14, RANBP1, RAPGEF5, RBBP8, RBL1, RBPMS2, RDM1, RECQL4, RELT, RFC2, RFC3, RFC4, RFC5, RFWD3, RHNO1, RIBC2, RIF1, RIPPLY3, RMI1, RMI2, RNASEH2A, RNF125, RNF138, RNF144A, RNF145, RNF157, RNF26, RPA2, RPA3, RPL39L, RPP25, RRM1, RRM2, RTKN2, RTN4R, RTTN, RUMY1, RUMY2, RUMY4, RUNX1T1, S1PR5, SAAL1, SACK1D, SAP30, SAPCD2, SASS6, SAXO6, SCLT1, SCML2, SDC2, SFR1, SGO1, SGO2, SH2B2, SH3BP1, SHCBP1, SIVA1, SIX2, SKA1, SKA3, SKP2, SLBP, SLC10A3, SLC16A1, SLC16A10, SLC16A7, SLC25A19, SLC25A28, SLC29A1, SLC36A4, SLC38A3, SLC39A8, SLC68A1, SLCO4A1, SLCO4C1, SLF1, SMC2, SMC3, SMC4, SMPD4, SNAI1, SNRNP25, SORBS3, SOWAHA, SOX18, SP4, SPAG5, SPC24, SPC25, SPDL1, SPIN4, SPSB4, SRR, SSRP1, STARD8, STIL, STMN1, SUN2, SUV39H1, SUV39H2, SYNPO2, TACC3, TAF5, TBC1D31, TCF19, TCF7L1, TCOF1, TEAD4, TEDC2, TELO2, TERT, TEX15, TEX30, TFAP4, TFCP2L1, TFDP1, TICRR, TIMELESS, TIPE1, TIPE3, TIPIN, TK1, TMEM107, TMEM121, TMEM201, TMEM209, TMEM38B, TMEM97, TMPO, TNFAIP2, TNFRSF18, TOMM40, TONSL, TOP2A, TOPBP1, TP73, TPX2, TRAIP, TRIM59, TRIP13, TROAP, TTF2, TTK, TTPA, TUB, TUBA1B, TUBA1C, TUBB, TUBB4B, TUBG1, TUBGCP3, TYRO3, UBE2C, UBE2S, UBE2T, UBL4A, UBR7, UCHL5, UHRF1, ULBP1, UNC5A, UNC5C, UNG, USP1, USP28, USP37, USP51, VEGFB, VKORC1, VRK1, WDHD1, WDR62, WDR76, WNT10B, WNT3A, WRAP53, XRCC2, XRCC3, XYLB, YBX2, ZBTB2, ZGRF1, ZIC5, ZNF100, ZNF232, ZNF257, ZNF273, ZNF367, ZNF519, ZNF530, ZNF566, ZNF684, ZNF695, ZNF718, ZNF85, ZNF850, ZNF90, ZNF93, ZWILCH, ZWINT
Column: pcbi.1003731.s010.xlsx-Nutlin_vs_Ctrl-downregulated

Genes (107): ABCA1, ABCA12, ACTA2, AEN, AFF3, AHNAK2, ALDH3A1, ALS2CL, ANK3, ANXA3, APOD, ARHGAP42, ARL15, ATOSB, ATP10D, BAX, BBC3, BMAL1, BTG2, CALD1, CAPN2, CCNG1, CDKN1A, CLDN1, CPEB4, CSNK1G1, CYRIA, DCP1B, DEPTOR, DNAH1, DNAH3, DRAM1, EDN2, ENTREP1, EPS8L2, EVA1C, FAS, FBLIM1, FMO4, FOSL1, GADD45A, GCNT2, GDF15, GPR87, HHAT, HSPA4L, IL1RN, INPP1, INSYN2A, KRT15, LACC1, LDLRAD4, LIF, LIMK2, LYRM9, MAP2, MAP3K1, MDM2, MFGE8, MXD4, NAV2, NHLH2, NTN4, NYNRIN, OLFM2, PDE4C, PHLDA3, POLH, PPP1R3B, PSD4, PSTPIP2, RAB37, RAP2B, RGS6, RIN2, RNF144B, RPS27L, RPS6KA2, RRM2B, SEPTIN9, SERPINB5, SESN2, SLC12A4, SLC12A6, SLC16A4, SMAD3, SPATA18, STEAP3, STX1B, SYNPO, SYT8, SYTL2, TENM4, TIMP3, TMEM144, TNFRSF10B, TNFRSF10C, TP53INP1, TRIM22, TXLNB, YPEL2, YPEL5, ZFYVE1, ZMAT3, ZNF219, ZNF561, ZSCAN31
Column: pcbi.1003731.s014.xlsx-comparison-Unnamed_0
Caption: nodes. Regulons for each TF are represented by different edge colours. See also Tables S2–**S5**  Overlap between 110 predicted p53 targets, p53 meta-regulon, and p53 targets published in recent literature. (XLSX)  Click here for additional data file

Genes (30): CEBPB, E2F1, E2F4, EBF1, EGR1, ELF1, ELK4, ESR1, ESRRA, GATA3, MAX, MYC, NFE2, NFKB1, NR3C1, NRF1, PAX5, POU2F2, PRDM1, REST, RFX5, RXRA, SRF, STAT1, STAT2, TCF12, TCF7L2, YY1, ZEB1, ZNF263
Column: pcbi.1003731.s009.xlsx-Sheet1-TF_Canonical_MOTIF
Caption: other tools on average detect only 5.1/30 TFs at the first position (Fig. 2D, **Table S1**)  FactorBook gene sets used for tool comparison. (XLSX)  Click here for additional data file

Paper: PMC4109854
